Gene lists read by software from the paper's tables and supplementary files (Rummagene). Names were converted to human gene symbols, whatever the organism studied; row order is not kept.

Genes (486): AAK1 ABL1 ABL2 ACVR1 ACVR1B ACVR1C ACVR2A ACVRL1 ADCK1 ADCK2 ADCK5 AK1 AK2 AK3 AKT1 AKT2 AKT3 ALK AMHR2 ANKK1 ARAF ATM ATR AURKA AURKB AURKC AXL BCR BLK BMP2K BMPR1A BMPR1B BMPR2 BRAF BRSK1 BRSK2 BTK BUB1 BUB1B CAMK1 CAMK1D CAMK1G CAMK2A CAMK2B CAMK2D CAMK2G CAMK4 CAMKK1 CAMKK2 CAMKV CASK CDC42BPA CDC42BPB CDC42BPG CDC7 CDK1 CDK10 CDK11A CDK11B CDK12 CDK13 CDK14 CDK15 CDK16 CDK17 CDK18 CDK2 CDK20 CDK3 CDK4 CDK5 CDK6 CDK7 CDK9 CDKL1 CDKL2 CDKL3 CDKL4 CDKL5 CHEK1 CHEK2 CHUK CILK1 CIT CLK1 CLK2 CLK3 CLK4 COQ8A COQ8B CSF1R CSK CSNK1A1 CSNK1D CSNK1E CSNK1G1 CSNK1G2 CSNK1G3 CSNK2A1 CSNK2A2 DAPK1 DAPK2 DAPK3 DCLK1 DCLK2 DCLK3 DDR1 DDR2 DMPK DSTYK DYRK1A DYRK1B DYRK2 DYRK3 DYRK4 EEF2K EGFR EIF2AK1 EIF2AK2 EIF2AK3 EIF2AK4 EPHA1 EPHA10 EPHA2 EPHA3 EPHA4 EPHA5 EPHA6 EPHA7 EPHA8 EPHB1 EPHB2 EPHB3 EPHB4 EPHB6 ERBB2 ERBB3 ERBB4 ERN1 FASTK FER FES FGFR1 FGFR2 FGFR3 FGFR4 FGR FLT1 FLT3 FLT4 FRK FYN GAK GCK GRK2 GRK3 GRK4 GRK5 GRK6 GSK3A GSK3B GUCY2D GUCY2F HASPIN HCK HIPK1 HIPK2 HIPK3 HIPK4 HUNK IGF1R IKBKB IKBKE ILK INSR INSRR IRAK1 IRAK2 IRAK3 IRAK4 ITK JAK1 JAK2 JAK3 KALRN KDR KIT KSR1 KSR2 LATS1 LATS2 LCK LIMK1 LIMK2 LMTK1 LMTK2 LMTK3 LRRK1 LRRK2 LTK LYN MAK MAP2K1 MAP2K2 MAP2K3 MAP2K4 MAP2K5 MAP2K6 MAP2K7 MAP3K1 MAP3K10 MAP3K11 MAP3K12 MAP3K13 MAP3K14 MAP3K2 MAP3K20 MAP3K3 MAP3K4 MAP3K5 MAP3K6 MAP3K7 MAP3K8 MAP3K9 MAP4K1 MAP4K3 MAP4K4 MAP4K5 MAPK1 MAPK10 MAPK11 MAPK12 MAPK13 MAPK14 MAPK15 MAPK3 MAPK6 MAPK7 MAPK8 MAPK9 MAPKAPK2 MAPKAPK3 MAPKAPK5 MARK1 MARK2 MARK3 MARK4 MAST1 MAST2 MAST3 MAST4 MASTL MATK MELK MERTK MET MINK1 MKNK1 MKNK2 MLKL MOK MOS MST1R MTOR MUSK MYLK2 MYLK3 MYLK4 MYO3A MYO3B NEK1 NEK10 NEK11 NEK2 NEK3 NEK4 NEK5 NEK6 NEK7 NEK8 NEK9 NIM1K NLK NPR1 NPR2 NRBP1 NRBP2 NRK NTRK1 NTRK2 NTRK3 NUAK1 NUAK2 OBSCN OXSR1 PAK1 PAK2 PAK3 PAK4 PAK5 PAK6 PASK PBK PCNA PDGFRA PDGFRB PDIK1L PDK1 PDK2 PDK3 PDK4 PDPK1 PHKG1 PHKG2 PIK3R4 PIM1 PIM2 PIM3 PINK1 PKMYT1 PKN1 PKN2 PKN3 PLK1 PLK2 PLK3 PLK4 PNCK POLR2A POLR2D POMK PRKAA1 PRKAA2 PRKACA PRKACB PRKACG PRKCA PRKCB PRKCD PRKCE PRKCG PRKCH PRKCI PRKCQ PRKCZ PRKD1 PRKD2 PRKD3 PRKDC PRKG1 PRKG2 PRKX PRP4K PSKH1 PSKH2 PTK2 PTK2B PTK6 PTK7 RAF1 RET RIOK1 RIOK2 RIOK3 RIPK1 RIPK2 RIPK3 RIPK4 RNASEL ROCK1 ROCK2 ROR1 ROR2 ROS1 RPA3 RPL23A RPL9 RPS6KA1 RPS6KA2 RPS6KA3 RPS6KA4 RPS6KA5 RPS6KA6 RPS6KB1 RPS6KB2 RPS6KL1 RSKR RYK SBK1 SBK2 SBK3 SCYL1 SCYL2 SCYL3 SGK1 SGK2 SGK3 SIK1 SIK2 SIK3 SLK SMG1 SNRK SPEG SRC SRMS SRPK3 STK10 STK11 STK16 STK17A STK17B STK24 STK25 STK26 STK3 STK31 STK32A STK32B STK32C STK33 STK35 STK36 STK38 STK38L STK39 STK4 STK40 STKLD1 STRADA STYK1 SYK TAOK1 TAOK2 TAOK3 TBCK TBK1 TEC TEK TESK1 TESK2 TEX14 TGFBR2 TIE1 TLK1 TLK2 TNIK TNK1 TNK2 TNNI3K TRIB1 TRIB2 TRIB3 TRIO TRPM6 TRPM7 TRRAP TSSK1B TSSK2 TSSK3 TSSK4 TSSK6 TTBK1 TTBK2 TTK TTN TXK TYK2 TYRO3 UHMK1 ULK1 ULK2 ULK3 ULK4 VRK1 VRK2 VRK3 WEE1 WEE2 WHR1 WNK1 WNK2 WNK3 WNK4 YES1 ZAP70
Column: oncotarget-09-28625-s005.xlsx-Sheet1-CRISPR_screen_results_HCT_116_wild_type_cells_-_kinase_domain_CRISPR_library_gRNA_information_see_supplementary_table_1; oncotarget-09-28625-s006.xlsx-Sheet1-CRISPR_screen_results_HCT_116_MTAP_knock_out_cells_-_kinase_domain_CRISPR_library_gRNA_information_see_supplementary_table_1
Caption: (C) Kinome and epigenome CRISPR screens in MTAP isogenic cell lines identify RIOK1 and PRMT**5**

Genes (182): ACAT1 ASH1L ATAD2 ATAD2B ATAT1 ATF2 ATRX BAZ1A BAZ1B BAZ2A BAZ2B BPTF BRD1 BRD2 BRD3 BRD4 BRD8 BRD9 BRDT BRPF1 BRPF3 BRWD1 BRWD3 CARM1 CDK1 CDK9 CECR2 CHD1 CHD1L CHD2 CHD3 CHD4 CHD5 CHD6 CHD7 CHD8 CHD9 CLOCK CREBBP DOT1L EHMT1 EHMT2 ELP3 EP300 EP400 ERCC6 EZH1 EZH2 GTF3C4 HAT1 HDAC1 HDAC10 HDAC11 HDAC2 HDAC3 HDAC4 HDAC5 HDAC6 HDAC7 HDAC8 HDAC9 HELLS HIF1AN HLTF HR HSPBAP1 INO80 JARID2 JMJD1C JMJD4 JMJD6 JMJD7 JMJD8 KAT2A KAT2B KAT5 KAT6A KAT6B KAT7 KAT8 KDM1A KDM1B KDM2A KDM2B KDM3A KDM3B KDM4A KDM4B KDM4C KDM4D KDM5A KDM5B KDM5C KDM5D KDM6A KDM6B KDM7A KDM8 KMT2A KMT2B KMT2C KMT2D KMT2E KMT5A KMT5B KMT5C NAT10 NCOA1 NCOA2 NCOA3 NSD1 NSD2 NSD3 PADI4 PBRM1 PCNA PHF2 PHF8 POLR2A POLR2D PRDM2 PRDM8 PRDM9 PRMT1 PRMT2 PRMT3 PRMT5 PRMT6 PRMT7 PRMT8 PRMT9 RAD54L RAD54L2 RIOX1 RIOX2 RPA3 RPL23A RPL9 SETD1A SETD1B SETD2 SETD4 SETD5 SETD6 SETD7 SETDB1 SETDB2 SETMAR SHPRH SIRT1 SIRT2 SIRT3 SIRT4 SIRT5 SIRT6 SIRT7 SMARCA2 SMARCA4 SMARCAD1 SMARCAL1 SMYD1 SMYD2 SMYD3 SMYD4 SMYD5 SP100 SP140 SP140L SUV39H1 SUV39H2 TAF1 TET1 TET2 TET3 TRIM24 TRIM28 TRIM33 TRIM66 TTF2 UTY ZMYND11 ZMYND8
Column: oncotarget-09-28625-s004.xlsx-Sheet1-CRISPR_screen_results_HCT_116_MTAP_knock_out_cells_-_epigenome_domain_CRISPR_library_gRNA_information_see_supplementary_table_1; oncotarget-09-28625-s003.xlsx-Sheet1-CRISPR_screen_results_HCT_116_wild_type_cells_-_epigenome_domain_CRISPR_library_gRNA_information_see_supplementary_table_1
Caption: of the MTAP status. CRISPR scores associated with all screened genes are listed in **Supplementary Tables 2**

Paper: PMC6033344
